Paper: PMC8198708
Gene lists read by software from the paper's tables and supplementary files (Rummagene). Names were converted to human gene symbols, whatever the organism studied; row order is not kept.

Column: cancers-13-02750.nxml--GENE
Caption: profiles of tumours and CTCs revealed several important observations (Figure 6a–d and summarised in **Table 3**)  Summary of gene expression differences between CTC and primary tumour samples (p values shown) across PDX modelsSNAI1VIMNOTCH1EGFRFN1SERPINE1SNAI2VCLIGF1RRRASFOSL1MSNNRP1LAMC2TNCINHBAEMP3JUPKRT20CDH1GRHL2EPCAMBMP7CLDN3CLDN4CLDN7KLK3CD24CD44APLNHIF1ABNIP3PPARGC1AILKESR1TFF1PGRTBPGUSBNONOOAZ1
Genes (41): APLN, BMP7, BNIP3, CD24, CD44, CDH1, CLDN3, CLDN4, CLDN7, EGFR, EMP3, EPCAM, ESR1, FN1, FOSL1, GRHL2, GUSB, HIF1A, IGF1R, ILK, INHBA, JUP, KLK3, KRT20, LAMC2, MSN, NONO, NOTCH1, NRP1, OAZ1, PGR, PPARGC1A, RRAS, SERPINE1, SNAI1, SNAI2, TBP, TFF1, TNC, VCL, VIM
